Paper: PMC3313021
Source: Rummagene, which extracts columns of genes from supplementary tables. Genes are given as human symbols even where the study used another organism, and not in the table's order.

Column: 438_2012_681_MOESM1_ESM.docx-0-Line
Caption: Supplementary material 1 (DOCX 6031 kb)
Genes (11): F12, ATP5PF, F5, F10, F11, F7, MAMLD1, F2, F9, F8, F3
